Paper: PMC5765657
Gene lists read by software from the paper's tables and supplementary files (Rummagene). Names were converted to human gene symbols, whatever the organism studied; row order is not kept.

Column: 13039_2018_355_MOESM4_ESM.docx-0-Gene_Symbol
Caption: ≥ 2, FDR p ≤ 0.01 (Additional file 3: Figure S1) and (Additional file **4**)  List of deregulated genes (Fold Change ≥2, FDR p ≤ 0.01). (DOCX 474 kb)
Genes (166): TBX15 TSC22D1 AHNAK2 FOSB IQSEC3 HACD1 MAPK4 KSR2 FGF2 RGS1 PTPRN2 NOSIP FRMD4B HEYL DENND3 ABCA9 NINL PPP1R15B DUSP26 ATRNL1 DNAJC14 RGS2 MS4A7 TRIM13 CD5 IGSF22 PKD1L1 SERINC5 ATP2A1 INSM1 CMTM7 FRK SLC25A21 FOS C20orf96 RNF150 ABCA6 GABRB2 PHEX TRPM8 SCML1 HSP90AA1 LCN10 NUDT6 FHDC1 HRK POF1B CORO2B CLNK PAG1 TNF SOWAHD MBP LMO2 CLCN5 RNF183 GNL1 NEIL1 NRIP1 FMOD ZBTB44 TMEM244 IGF2BP3 RHBDF2 CRYL1 PMEPA1 PTPRO PHTF1 DNAH14 GLDN MTARC2 PCNX2 LAG3 SAMD7 TESC RTF1 RETREG1 NRM IFI27 CENPV PRRT3 APH1B KCNH2 MSI2 ITPKA SFTPB GADD45B GNB3 PSD3 CERS6 DNAJB1 ANGPTL3 PAX9 ARHGAP44 ACSM3 MSTN AREG VWC2L ESR2 EBF1 MRO MPP7 PARP3 ADD2 ZNF300 RABGAP1L BANK1 DDI1 NR4A2 ATXN3L EPB41L2 GLYATL2 ARHGAP21 DLEU7 APP RAPGEF3 ASCL1 PAH CDC25B FAM174B EPB41L1 IL6 L1TD1 MOCOS PHLDB2 AICDA ESAM MORC4 NOTCH4 SOX12 TMEM70 FBXO27 MYEF2 PIGR ADTRP NXPE1 KATNAL1 RADX HERC2 SLIT2 COL1A2 MYO3B IGSF3 PON1 SOX4 SIPA1 FAXDC2 SLC24A5 MYADM CFAP61 PDGFD PNMA2 ADM CHORDC1 NT5DC3 HES1 PRTFDC1 NKAIN4 KCNJ11 SGK1 ZDHHC14 ITGB2 CLEC9A KLK2 TMPRSS3 VASH1
